Gene lists read by software from the paper's tables and supplementary files (Rummagene). Names were converted to human gene symbols, whatever the organism studied; row order is not kept.

Genes (5): AHCYL2, DRGX, FAM135B, NPAS3, SPON1
Column: v1.xml-Table_2-Gene

Paper: PMC3275691
